Source: Rummagene, which extracts columns of genes from supplementary tables. Genes are given as human symbols even where the study used another organism, and not in the table's order.

Genes (80): EZH2, SIRT1, SHC1, RB1, ATRIP, ATM, SPAG9, STMN1, ATR, LAMTOR5, PDCD5, RPS3, CHEK1, CTNNB1, STAT3, EGFR, MAP2K3, NSMCE3, INCENP, JUND, UIMC1, SMC3, EIF4G1, MYCN, CDK1, PDPK1, PDCD4, AKT1S1, SMC1A, PTPRK, MET, GSK3A, BRCA1, DYRK1A, NBN, MTA1, RPS6KA1, PRKDC, BRAF, WDR62, TRIM28, MAP2K6, PIK3C2A, BRCA2, HJURP, MCRS1, EMSY, MKI67, DLG3, KAT5, IRS1, KAT7, MISP, CDKN1B, NUMA1, MAPK3, RPTOR, TPR, ACIN1, NCBP1, PPM1G, CASP8, ATF2, H2AX, TP53BP1, TERF2, TFPT, CHEK2, PFKFB2, TSC2, PRKACA, EIF2B5, RAD50, DOT1L, PML, HNRNPK, NPM1, ARAF, NSUN2, ERBB2
Column: 18_2022_4634_MOESM9_ESM.txt--protein
Caption: Supplementary file9 (TXT 1 KB)

Genes (12): ATAD2, TERF2, EGFR, MYCN, ACIN1, EFHD2, MTA1, NCBP1, ANXA2, LIMA1, ACLY, NUMA1
Column: 18_2022_4634_MOESM7_ESM.txt--protein
Caption: Supplementary file7 (TXT 22 KB)

Paper: PMC9734221
